Paper: PMC11889358 (part 1 of 2)
Gene lists read by software from the paper's tables and supplementary files (Rummagene). Names were converted to human gene symbols, whatever the organism studied; row order is not kept.

Column: mmc3.xlsx-PI3K-Gene_names; mmc9.xlsx-PI3K-Gene_names
Genes (750): HNRNPF UBE2E1 ERH JUP NCOA5 C1orf174 RBX1 TUFM KRT18 NUP188 RRP1 POLD3 FTSJ3 BRD2 NEDD1 ADNP RBM14 PPL KIFC1 PAK2 BCLAF1 MIDEAS RPL36A ZC3HAV1 FABP5 RPS10 BCAS2 H1-4 RPS20 MYO5C GCN1 DYNC1H1 KRR1 PPP1R12A NUDC HSPA8 PRDX2 NOP14 YTHDC1 ALKBH5 VAMP5 DYNC1LI2 RBBP6 NOM1 CCT7 EIF2S1 CAND1 CUX1 U2SURP TUBA1C HMGN2 MED22 SART3 FLNA PPFIA4 MCM6 DDX41 EIF3B MORF4L1 RPS29 ZNF609 RPL27A NOLC1 SRRT RPS2 SRSF5 DNAJA1 PRPF19 EEF1E1 SAFB2 ACTBL2 HSPA5 CDK9 FLYWCH2 RSL24D1 NCOR2 G3BP1 PAWR DTD1 HNRNPH3 RSBN1 DDX6 RBMX CTNNB1 CGN EIF2S2 PYM1 BAZ1B MCM4 RPA1 DDX23 CHERP RPL36 RPS9 SLIRP CSTF2 MTA1 CDKN2AIP SF1 SPTBN2 SUMO1 ZNF281 SRP14 S100A9 DNAJC8 WDR18 RPL35 H1-0 PSPC1 RFC4 PTBP1 HNRNPA2B1 NOSIP ACTN4 HNRNPUL1 DDX39B FKBP4 DHX15 WDHD1 DDX10 NCBP2 KDM2A TMPO GATAD2A EEF1D ANLN RPL13A SNRPB PHF5A SUPT16H KIF5B PGD ILF2 RPL8 SEC31A SYNE2 PPIA SSRP1 H1-3 CHTOP RBM17 ARCN1 NACA MTDH EIF5B SCIN HSPA6 EWSR1 RPL17 RAB7A RPLP2 RPS18 TJP2 FBL ACTN1 CDV3 RPS4X SNRPF HNRNPAB POLR2H STAU1 RBBP7 TRIM28 POLR1A PPP2R1A CDYL CSE1L RUVBL1 HNRNPU DYNC1I2 RBM39 RPS28 HNRNPA0 ACACA PNN PFDN1 HSPA9 DNTTIP2 ZC3H18 CACYBP SLC25A5 RPS26 FAU RPS12 LSM3 MEPCE MDC1 HNRNPL DHX29 GAR1 RPL28 DDX21 FIP1L1 DIDO1 SNRPD2 HSPA1A HMGB3 PRPF8 DHX9 AP1S1 PRKDC PSMD11 STIP1 CNOT12 PAK4 ZCCHC17 KIF23 SNRNP70 CDC37 CLINT1 RPS14 CCDC124 TSLIG3B RPL3 EIF3H DCTN1 VCL CASP14 H3-7 FKBP15 RPL34 SRFBP1 RNH1 NKRF DKC1 SF3B2 RPS27 UTP3 POLDIP3 KLC2 CFDP1 EXOSC3 CNBP HDAC2 AAAS MLX COPB2 NOP58 SRSF4 DDX54 NBN MYH14 RPL5 CCT8 SF3B1 PKM CBX5 POP1 RP9 MAT2A SNW1 RPL21 ACLY TPI1 EPRS1 NSUN2 TARDBP TXNDC17 PSMD2 SNRPE RANBP1 RPS6 NOP10 HMGN4 ZNF787 CETN1 RPL13 TCOF1 PABPN1 PDS5A SOD1 H2AC12 TKT ILF3 EHMT1 HSPB1 HMGA1 NEDD8 PA2G4 SAP18 RPL18A PCBP2 NME2 SND1 TSPYL5 RPL9 EIF2A RPL18 LMNA RBM3 RPS16 PPP1R10 KARS1 ATXN2L TOP2B ZGPAT SPTBN1 FEN1 TUBB4B SF3A1 FASN CKAP5 PDS5B ALDOA SBDS RBM25 TPM3 RRP15 SRSF11 IQGAP1 KHSRP WDR1 PGAM5 RSL1D1 KPNA2 EIF3I NOP53 UBAP2L SORD CCT5 HDGFL2 PPP1CA THRAP3 TPX2 TOP1 EIF4A1 TCEAL4 PFN1 LRPPRC DDX17 POLR1C BMS1 DNAJB1 KTN1 DDX46 SURF6 SREK1IP1 H2AZ2 GTF2F1 NUP98 TLE3 LUC7L PSMA2 HARS1 H2AC6 S100A11 FUBP1 MTA2 SRSF10 RPL23 ARPC4-TTLL3 HNRNPC TOP2A EIF4H SETD1A ATP5F1A RCC2 IMPDH2 RBMX2 ARPC3 CAD SRSF7 ZNF830 CPSF6 EIF3C CWC15 RAVER1 RCC1 CCT6B EEF1G RAD50 XRCC6 CAPRIN1 UPF1 SQSTM1 FLOT1 NUP107 CFL1 KHDRBS1 LARP1 LRRFIP1 RPL10A VARS1 PRRC2A H1-10 NKAP RPL31 ATP2A2 MKI67 SARNP RPS3 MIF CSRP1 TCERG1 GEMIN5 BOD1L1 RPL7A TIAL1 RPS15A SERBP1 METAP2 PARP1 SF3A3 RPS3A XPO1 MYL6 NMT1 NOP56 NXF1 GIGYF2 RBM28 YWHAG YTHDF2 SERF2 MACROH2A2 COPA RPL4 STMN1 RBM4 SRP19 ALDH18A1 TRIM25 HNRNPK PFDN2 HDGF WIZ SF3A2 PURB RPS5 SNRPD1 PNO1 RPL24 RPS17 HNRNPM SAFB ACTL6A CCDC86 VASP RACK1 EIF4A3 BABAM1 SSB ZNF638 CRABP2 RPLP0 HTATSF1 RARS1 H2BC5 GATAD2B CTTN PDCD6IP MCM3 ZHX2 FUS DSP NHERF1 SNRNP200 SRSF6 NOL7 MTPN MATR3 RRP9 AP2A1 ST13 HSP90AB1 ACIN1 SRSF1 PABPC1 RPS19 TUBB THOC2 ZCCHC10 PGK1 PHIP ELOA HINT1 TFRC HMGB1 NELFE LMNB2 TJP3 AFDN SMARCA5 H4C8 SRRM2 NELFA PKP3 RRBP1 RPS7 ENO1 ENSA HMGN1 PSMC1 EIF3E SEC13 CBX3 SRSF3 DDX50 RPL19 CDC5L CNOT3 DDX27 CORO1C PTMA GTPBP4 SF3B3 H1-5 DDX19B PTMS POGZ RFC5 RPS23 GTF2I PES1 EIF2S3 NONO TAGLN2 TRA2B ATP6V1A RAN FXR1 NOC2L CCAR2 RAB11A EIF4B FARSA TCP1 KMT2A EZR SMC3 DDX3X NSMCE3 NUSAP1 HNRNPA3 CCT4 NUCLEOLIN TTF1 SUMO3 RACGAP1 RANBP2 APEX1 DDX18 WDR3 RBM15 MAPRE1 RPL23A HNRNPR NIPBL EIF4G1 PPIB RUFY1 RPL12 PCBP1 RPL35A PPM1G SEC24C TRIM33 RPL26 TRPS1 NUP210 MAD1L1 CLASP2 H3C15 PSMD14 DDX5 LEMD3 DIAPH1 CHCHD3 SRSF2 CCNA2 RBM8A HSP90AA1 AHNAK SUZ12 CNOT2 CMAS RIOX1 FKBP3 RPS24 THUMPD1 PRPF6 HSPD1 CIRBP RBBP4 SART1 ZFR LUC7L2 EFTUD2 RPL7 PRPF40A RRP12 HNRNPD AHCTF1 HCFC1 PRDX1 EIF3G SRSF9 HMGN3 WDR5 MCM5 ALYREF NUP153 SNRPA SFN YLPM1 GAPDH HNRNPA1 RPL22 HNRNPH1 POLR1E PAICS PRP4K SET HP1BP3 TXN RPS21 CCT3 DNAJC9 RPL11 SFPQ SCAF11 PDAP1 NUFIP2 RIF1 EBNA1BP2 HDLBP RPL15 MYH9 UBTF ELAVL1 SCRIB RNF20 YBX2 PSIP1 MTHFD1 CLIC1 BAZ1A RPS19BP1 HMGB2 RPL29 G3BP2 NCAPG POU4F3 MACROH2A1 YWHAZ CDC73 EXOSC4 SAE1 NPM1 MLF2 TLN1 RPL6 MYH10 SMARCE1 SNRPD3 LARP7 SMC4 U2AF1 NPM3 SUMO2 MCM2 DHX16 TPR LMNB1 DDX56 CALML5 DEK DYNLRB1 AP1M1 DDX42 CTNNA1 SON YWHAQ NOP2 LYAR RPL10 TRIP12 CCT2 KLK3 ANXA2 DARS1 RPS13 HSPH1 NUDT5 U2AF2 SNRPB2 TRA2A PUS7 MORF4L2 ZC3H11A CLTC CALM3 AIMP1 CGGBP1 RRS1 FBLL1 RNPS1 ATAD3A ZC3H14 FMR1 YWHAH POLR1F PCNP RPL32 PACSIN3 YWHAB RPS25 USP8 LARS1 RPL27 ARF5 H1-2 RBM33 CTNND1 SMARCC2 RUVBL2 PAF1 MYEF2 DNMT3A SRRM1 SMC1A RPSA BAZ2A LASP1 XRCC5 PCLAF YBX1 LDHA SNU13 BPTF RPS8 MYBBP1A NUCKS1 PSMC5 CPSF7 FLNB EEF2 RPS11 MRE11 LUC7L3 RPL30 MND1 POLR1G MCM7 IK BRIX1 ZNF217 PABPC4 XRN2 CSDE1

Column: mmc3.xlsx-AKT-Gene_names; mmc9.xlsx-AKT-Gene_names
Genes (877): KIF20A G3BP2 DDX42 TOP1 EIF3D MAD1L1 TRPS1 EIF4H TUBB NMT1 CPSF1 KRT18 EPRS1 SMCHD1 ZC3H14 KIF4A STOML2 NONO DDB1 SCAF11 AAAS LMNB1 HMGN2 SLC25A5 DYNC1H1 RPL8 FIP1L1 RBM33 HSPA5 MATR3 GTF2F1 RPL7A DYNC1I2 SF3A1 TFRC PYM1 H4C8 LSM6 CUX1 GATAD2A TPR PRPF31 PCLAF TRIP6 PSMC2 ESF1 ZC3HAV1 SRSF9 CCAR1 ENO1 NUP107 HNRNPA0 NUFIP2 TMPO HNRNPA2B1 EDF1 CDC37 SERBP1 TCERG1 LIG3 ALYREF DHX9 FKBP4 CWC15 RNH1 EEF2 DDX39B PSMD3 RAI1 RPRD1B PDS5A RRS1 SMARCA4 PDCD6IP MSH6 NOP53 IK ZBTB11 RPS2 CC2D1A CLINT1 DNTTIP2 DDX50 METTL3 FTH1 EIF3E ATAD2 ACIN1 SNRPG ACTN1 MIDEAS ESYT1 PDCD5 POLD3 THOC3 SETD3 MCM4 RFC4 EIF3B PAWR INF2 ZCCHC8 WAPL UNC45A PPID MORF4L1 CPSF7 DDX56 HMGN3 DDX6 RRP15 CCAR2 NCAPH TSR1 HIP1R RPS3 PPP1R12A RPL18A PSMC3 SKIC2 PHF14 BAG6 SNRPB2 RPP30 RPL23A RPL10 COPB1 H1-2 FYTTD1 SRP68 NOM1 NUP205 FLYWCH2 GAR1 NASP GMPS PUF60 DNAJA1 SLC4A1AP SQSTM1 POLDIP3 FLII ARPC4-TTLL3 SAFB2 SNU13 EIF2S1 SF3B3 RUVBL2 NCOA3 TOP2B SNRNP70 RPS17 KDM3B GNB2 RPS19 DCTN2 EIF3H CCT3 USP39 KHSRP CFDP1 UPF1 PCBP2 HMGN1 H1-4 CLTA KDM2A SCRIB LARS1 KAT7 RBBP7 RPL6 LARP4B HP1BP3 TRIM28 RACGAP1 RNF40 RTCB MYO1C SMC3 EFTUD2 RPL35A RAB7A RPS16 LARP1 RPL35 EIF3I MTDH RPL3 SNRPA CCDC86 TBL3 RARS1 DARS1 PSMA4 SFN TAF6 EIF2AK2 HSP90AB1 ESD RPS3A HSPA9 RPS20 LRPPRC RRP9 SRSF2 PABPC4 CCT5 SMARCA5 CBX5 POLR1E ARFGAP2 RPL10A PGAM5 PSMC5 EXOSC3 UBTF CLIC1 ATAD3A PTMA BOD1L1 S100A11 G3BP1 SEC24C TPX2 UBR5 POLR1G CTNNB1 SNRNP200 SEC23A EBNA1BP2 ELAVL1 SRSF6 NUP98 PFDN5 CCDC47 RPS15A NAMPT CDKN2AIP RANGAP1 RPS19BP1 TXN NUP58 HMGB1 RPL28 EIF3C EIF4B DDX27 AARS1 WDR5 TSPYL5 SMARCD2 CHTOP HNRNPL RBBP6 RPS4X CHAMP1 POLR2C EPS15L1 RPL32 ACACA STAU1 TERF2IP GET3 FAU SMC4 VARS1 RPS13 DNAJB1 PRP4K SRRT SNRPB RPS18 LUC7L LUC7L2 RPL13 PHB1 LYAR TUBA1C DDX5 POLR2A MACROH2A2 UHRF1 ALDH18A1 ALDOA CBX3 PSMD11 PPP1R8 PNN STIP1 RNF20 SAFB EMG1 RPL26 DYNC1LI1 XPO1 CHD6 TJP1 CORO1C RPLP2 EIF3G SSB XRCC5 MSH2 AHNAK FLOT1 RACK1 STAU2 KIF2A H1-3 RPS8 HNRNPU SRP72 BYSL EIF4A1 MTHFD1 TOP2A LMNB2 NIFK WDR33 BRD4 NUSAP1 SF3A2 KIF22 CCT7 TAGLN2 GAK MYH10 COG1 CSTF3 ADD1 CNOT12 CSE1L U2SURP CAND1 EIF5B RPLP0 KNOP1 NXF1 ACLY MCM7 HSPA8 LRRC47 MYBBP1A MRPS23 RPS23 ERH RAD50 LEMD3 RBM14 WIZ MORC2 PHF2 RAE1 PLK1 RPL36 ARCN1 PPL MPG RPL9 RPL17 RREB1 CCT6A RFC1 RAD21 CCDC124 CACYBP GATA3 DNAJC9 TOMM70 CTNNA1 GOLGA4 WDHD1 RAVER1 LUC7L3 CHTF8 ZC3H15 PLRG1 RUFY1 RCC1 NCOR2 ACTL6A YWHAQ SMC2 ZC3H11A PSMD2 TP53BP1 EEF1A1 MKI67 USP10 RPL7 FUBP1 LDHA RCC2 DHX36 ZC3H8 HEATR1 NUDT21 PRKDC GNL3 RPS27 EIF4G2 USP8 MTA2 KHDRBS1 NACA MYO5C SUZ12 EIF2S2 EEF1G UTP3 CKAP5 FKBP3 PSMC1 POP1 TJP2 NUP35 PRPF3 ZNF638 SNW1 ANXA6 PPM1G PSMA7 TRIM33 DDX46 CNBP PPP1CA RPL15 THUMPD1 XRN2 ATP5F1A WDR46 PES1 HSPH1 SUPT16H PTBP1 CDV3 CCT4 ATXN2L CDC73 CSNK2A1 HMGB3 WDR82 RPL23 HNRNPUL1 SND1 PRRC2A ADNP GCN1 TCP1 SSBP1 EIF3F DCTN1 SUMO2 POLD1 WRNIP1 DMAP1 ZHX2 ANXA2 HNRNPDL TRIM25 PRPF19 RBM28 SPTBN2 SNRPD1 HARS1 SRRM2 RPN1 SORD SF3B4 SYMPK EEF1D BAZ1A NHERF1 EIF4A3 PSPC1 SRSF1 RPS9 SBDS HSPB8 CFL1 HSPD1 DNAJC8 SPCS2 EEA1 KMT2A NKRF TRIP12 ABCF2 RPL27 ZFHX3 MCM2 XRCC6 ZFR SF3A3 PSMC4 FASN POGZ CYFIP1 KDM1A TFAP2A CTNND1 SUPT6H C1QBP GTF2I SAP18 EIF5 RRP1B NAT10 ZC3H18 CIRBP NTPCR SF3B1 EZR MDC1 PAK4 H1-0 DDX24 UTP14A SUPT5H DDX41 RBM15 RAN NOC2L PFDN2 TARDBP KPNB1 CSDE1 NUP210 CHD3 NFATC2IP HMGN4 SNRPA1 BPTF GAPDH MYEF2 RANBP1 HNRNPAB SFPQ PURA MEPCE RBMX2 KARS1 SMC1A CRABP2 H1-10 EIF2S3 CHERP TEX10 MYL12A GIGYF2 PDS5B SARNP AHCTF1 FEN1 PRPF8 RPS5 SRSF3 EIF5A PRDX2 LSM3 XRCC1 SPTBN1 YWHAH JUP CLTC RRP12 BCLAF1 CHCHD3 IPO4 RIF1 FMR1 TPI1 TRA2B MYO6 PSME3 LRRFIP1 RBMX U2AF2 SRSF10 RPL21 PHGDH XPO5 GATAD2B NOP56 PAICS LARP4 CAD SRSF4 MBD2 SEC31A LEMD2 PA2G4 RANBP2 HMGB2 ECPAS SMARCE1 YWHAG TUFM PRMT1 H1-5 RPS28 PCBP1 FARSB COPB2 KTN1 THRAP3 HNRNPF IRF2BPL RPS14 PKP3 ALKBH5 DIDO1 AIMP1 PPIB NAPG CSTF1 YLPM1 U2AF1 CTTN DDX3X EP400 SKIC3 PARP1 RAB5C SYNE2 RPL22 BRD2 FABP5 DDX17 TDP2 HSPA14 ZNF574 PDAP1 CCT2 MACF1 PELP1 SCIN NAP1L4 GTPBP4 THOC2 PPP1R10 PDLIM7 MYO1B RRBP1 PRPF6 PRDX1 ARID1A PPP2R1A FKBP15 NUCKS1 MYO18A NPM1 PFN1 MCM6 RBM8A YWHAZ UTP15 PRPF40A HNRNPH3 STMN1 PWP2 NUP214 CEBPZ FUS MCM3 PKM EIF4G1 PSMA1 LMNA GOLGA5 RPL18 SNRPE RPRD2 MCM5 NUCLEOLIN DHX15 EDC4 CPSF6 FXR1 COPA RPS21 RPS6 DIAPH1 GOLGA2 CDK9 KPNA1 PPP1R13L ATRX UTP20 PGK1 APEX1 SRFBP1 RBM25 DKC1 CDC5L DDX21 CALM3 POU4F3 EIF3L CTBP2 EXOSC6 PABPC1 RUVBL1 SETD1A RPL12 BUB3 EXOSC2 PCNP NAA15 CLTB CPSF3 HSP90AA1 ZKSCAN1 FXR2 RCOR1 THOC1 SNRNP40 KPNA2 GPATCH4 RBM17 MYL6 RPS25 RPL29 RBM26 DRG1 CCT8 MRE11 SART3 LARP7 RPS24 FLNB SUGP2 NHERF2 DSP RPL4 SSRP1 RPS7 FLNA ATP5F1B BAZ1B NELFE ILF3 RRP1 NME2 RPL34 CSTF2 ACTN4 DDX23 SRSF7 EXOSC1 PAK2 PHF6 NOP58 CAPRIN1 LRRC59 CCDC6 DDX18 BMS1 EXOSC10 GNL2 DNAJC7 TCEAL4 HSPA4 HTATSF1 TRIM24 ILF2 BOP1 NOL7 PGD ABCE1 NCOA5 SMARCC2 TCEA1 ZYX NOP2 WDR18 TCOF1 HNRNPR OGT CREBBP RPS11 MAPRE1 SHC1 SART1 HNRNPK SON RPA1 TAF4 IQGAP1 PPIA SNRPD2 UBAP2L RPL24 MYOF RBM19 SRP14 GTF3C3 KIF23 VCL HNRNPA1 RSL1D1 MACROH2A1 TLN1 CPNE3 PPP2R5E UBA1 RPL31 YBX1 RPS12 PDCD11 POLR2B PSIP1 ATP2A2 RPL38 COPG1 KIFC1 FARSA DEK EWSR1 PAF1 DIS3 MYH14 MED6 RBM4 RPL30 PCNA BRIX1 MTA1 STAM PUS7 HCFC1 HNRNPC MTREX SRRM1 EIF2A HSPB1 HNRNPH1 DHX16 NUP153 EEF1B2 GEMIN5 RPS10 HDLBP PHIP PPAN-P2RY11 HNRNPM PABPN1 EHMT1 RBM39 ZNF217 HDAC2 NOLC1 PFKP ABCF1 FTSJ3 SURF6 RPL19 FBP1 MYH9 WDR1 VASP KIF5B CELF1 TXNDC17 IMPDH2 PEBP1 ZMYM2 DDX54 CGN SRCAP ZNF148 G6PD YBX2 TKT RPSA SF3B2

Column: mmc3.xlsx-mTOR-Gene_names; mmc9.xlsx-mTOR-Gene_names
Genes (614): H2AX DIDO1 EZR CCDC137 RBM15 NSMCE3 S100A16 ZNF609 DKC1 PHF14 ZMYND8 SNRPD1 MRTO4 CDK9 RPS14 HNRNPL ARPC3 RPRD2 SF3A1 RPL27 MDC1 MORF4L1 EIF3E ZC3H18 DDX56 SERF2 YTHDC1 TPX2 SUMO2 ALYREF KHSRP SLC4A1AP DNTTIP2 CWC15 UBAP2L IK PRDX2 HMGN1 ELAC2 DNAJC8 ZMYND11 RRP1 H3C15 FASN SF1 SRCAP SNRPA RBM8A TSLIG3B RBBP4 ARCN1 RPL12 TMPO TOP1 MTDH CHD8 G3BP1 PTMA SLU7 PPIB SF3B2 H1-2 RPL11 LMNA CNBP MBD1 RPL36A RPL19 ATP5F1A NPM1 HSPA1A CHD3 PDCD5 RAD21 CHMP4B PAF1 PABPC1 RUVBL1 MIF CUX1 SET DDX5 KAT7 WDR5 MBNL1 SFN KMT2A NUSAP1 MSH6 SRP54 DNAJB1 YWHAZ SRP19 ZNF3 CCT4 U2AF2 PHIP SMC3 EDF1 TRPS1 UBA1 ZNF638 S100A7 NME2 RPS20 EWSR1 MAD1L1 CLTC RPL7 RPS10 POLR1A U2SURP RPS9 HNRNPA0 H2AZ2 FABP5 LUC7L2 NACA DDX27 TXN ACIN1 TOP2A NUCLEOLIN CALM3 MEPCE RPS12 TRA2B CMAS POLR2A TUBB CDYL PHF2 RIF1 GPATCH4 SRSF7 TTF1 DDX6 AHCTF1 POLD3 TAF3 PUS7 EHMT1 HSPH1 SRSF6 INCENP CASZ1 ACTBL2 RNPS1 HDAC2 STIP1 MGMT ATAD2B PRKDC CCT2 PGAM5 RFC1 SNRPD3 RBM28 TKT TCEAL4 KLC2 SLC25A5 DNMT3A NOP56 RPL23 RCC2 RPL13 MACROH2A2 WAPL CLIC1 ZC3H8 RSBN1 EPCAM APRT TAGLN2 SNW1 CCAR1 PAICS ZBTB11 TRIM33 TXNDC17 ZNF787 PPP1R10 RPL15 SNRNP200 HNRNPA2B1 CDC73 MCM4 STMN1 RPL36 MYBBP1A ZC3H14 H1-0 EIF4B FAU RIOX1 RPL9 BYSL PGK1 PURB NIPBL RP9 HSPA9 NOM1 XRCC5 UTP3 H1-3 NCBP2 TAF10 ALDOA NKAP PSMD2 CORO1C YWHAG CCT6B NIFK MED1 HSPB1 NKRF EIF3B CASP14 PDS5A HNRNPM METAP2 PSPC1 PSMB2 CAND1 FUBP1 GATAD2A APEX1 BCAS2 SART3 CYC1 PTBP1 LUC7L RPL30 RCOR1 NOP2 RPL8 ANXA2 RPSA H2AC6 SNRPB2 POLR1G RPS4X RPL27A RBMX S100A9 YWHAH G3BP2 PRPF8 RPS16 H1-10 MRGBP PRPF40A SNRPD2 CENPA HDGF CKAP5 RNF20 UBR5 ACACA MIDEAS RCC1 RAI1 UTP14A POLR1E DDX17 CENPC RPS17 PNN KPNA2 PFN1 FEN1 ZNF217 ENO1 NTHL1 CCT8 SCAF11 THOC2 CSRP1 ATP2A2 TP53BP1 RPL35A VPS72 CTNND1 SRRT RPS6 CBX3 H3-7 RFC3 THUMPD1 POLR1C NUCKS1 AURKB RPL22 RSL1D1 TRMT1L SAFB2 EIF3H MACROH2A1 ADNP SMCHD1 RPLP0 KMT2B RPL21 RRS1 SF3A3 PPM1G MYL6 H4C8 SRSF1 MCM2 ARPC4-TTLL3 CCAR2 PYM1 ZC3H11A U2AF1 NFATC2IP CBX5 NONO HMGN2 H2AC12 PUF60 SLC39A10 CCDC86 BPTF RPL23A GTF3C4 PDAP1 BCLAF1 NCOR2 H1-4 RPS11 PTMS TCOF1 PDS5B EBNA1BP2 REPIN1 NCAPG GAPDH HP1BP3 FBL RPL35 CIRBP PAK2 FBLL1 RPS24 RPL7A RBM39 HNRNPR RPL10A RPS18 RBMX2 RPL18A YWHAQ H1-6 MTREX HNRNPU EMC8 WBP11 GTF3C3 GAR1 TUBB4B KHDRBS1 USP32 HMGA1 TPM3 SUZ12 TSR1 PSMB3 ANLN RPS21 NEDD1 SRSF3 AIP ERH CCT7 RPL13A YLPM1 COPA SMC1A DSP PRPF19 SRSF9 TPR MAPRE1 TOP2B TPI1 EEF1E1 KRT18 RPS25 CMPK1 RPL18 MCM7 PGD BAZ1A SFPQ HSPA8 MATR3 SMARCC2 RPL26 HMGB1 GTF2I CABIN1 RPS26 SRPK1 LMNB2 SNRPB SMARCA5 PQBP1 DDX46 LMNB1 TRMT1 TRIM28 CENPB CGAS RRP1B DDX3X PSIP1 PFDN2 SART1 UHRF1 CCDC124 CTBP2 TSPYL5 RPS5 PA2G4 NBN RPS28 AHNAK DHX9 SMARCE1 NAT10 RPL31 SRSF11 RUVBL2 DNAJC9 SUPT16H RPL6 FARSA MARK2 ZNF22 HNRNPA3 ZHX2 SREK1IP1 FLYWCH2 AURKA SERBP1 PCBP1 GTF2F1 HSP90AA1 SUMO1 RACK1 MACF1 TUBA1C CHAF1B XRN2 SRSF2 CHTF18 LEMD3 HNRNPAB UBE2E1 HCFC1 ARL6IP4 WIZ MLX RAN RPL28 WTAP HMGB3 EXOC4 EXOSC4 RPLP2 GATAD2B RPL17 RPL32 PABPN1 HMGN4 MECP2 HNRNPK RPL4 MCM6 FKBP4 CFDP1 S100A11 SAR1A SRRM2 ATF7IP LGALS7 ZNF800 SRRM1 CFL1 EIF4A3 HSPD1 HNRNPF SON TRA2A POLDIP3 SQSTM1 CDKN2AIP LYAR SAE1 AP1S1 ZCCHC17 SNU13 RPL24 SAP18 ATP5F1B HNRNPH1 HNRNPH3 BAZ2A MYH9 RBBP6 SMNDC1 SARNP RPL10 TUFM BOD1L1 ILF2 LIG1 EEF1G CENPU HNRNPC THRAP3 GIGYF2 PRP4K TCERG1 RPS13 HNRNPA1 RPL3 GTPBP4 NOLC1 H1-5 NELFE DHX15 CALML5 HMGN3 RPL29 MTA2 EEF2 DNMT1 RPS3 NELFA RCOR3 RPS8 SNAPC4 RBM25 KDM2A BOP1 ZNF512 RPS19 HDGFL2 PARP1 DEK SF3B3 SRSF4 NHERF1 NEDD8 PKM SRP68 SF3B1 DDX21 EIF4H IMP3 C1orf174 FLNB CSE1L NASP CHTOP RPS29 CDC5L FKBP3 HNRNPD YBX1 MORF4L2 UBTF RPS2 DNAJA1 PCNP DTD1 HSPA6 SNRNP70 EIF2S1 RSF1 CPSF6 XRCC6 SYTL2 MCM3 HSP90AB1 TRIP12 RPL34 KRR1 ILF3 EFTUD2 EXOSC3 RPS23 DDX23 BAZ1B PES1 FLNA CHD6 MTHFD1 SSRP1 RPS3A SAFB SUMO3 RRP9 EIF4G1 KIFC1 HMGB2 H2BC5 YWHAB RANBP1

Column: mmc4.xlsx-Sheet_1-Gene_names
Genes (756): BAZ1B PRPF8 RBM7 PPP1CB NR2F1 RPS14 FASN RPL22L1 H1-3 PCLAF SLC26A1 RPS25 ZC3H18 PES1 RBM42 MAP4 NOP2 TOP2A USP54 CWC15 WDR5 NONO EIF4A3 USP7 DDX46 CAT CCT2 FLII ACTR1A RPL14 EEF1D CTDSPL2 RPL28 U2AF2 SLC25A5 FABP5 MYL12A RBBP6 PRCC PIGR SS18 VCP DDX54 KDM3B VPS72 OTUD4 SNRNP70 POLR1A MLF2 CCAR2 PNN RPL13 WIZ WAC ACTB PDS5A PARP1 CD2BP2 RPL10A XRCC1 RIOX1 RPS21 GET4 UBTF RPRD2 HNRNPH1 RNF20 NOP58 RPS18 RPL30 NIPBL MRPL15 HSPA1B TSR1 DDX47 SRSF3 H4C1 LSG1 WDHD1 SUPT16H PLEC TUFM SMARCA5 SPTY2D1 ALYREF RPL37A RPL35A CAPZA1 MACF1 LASP1 CENPB ZNF324 FUS EXOSC3 RTF2 ARPC5 RPL26 EIF4G2 EHMT1 GPATCH11 KMT5C CHTOP MGMT GTF2F2 MCM2 CFL1 SPEN POLR1C ELAVL1 RPL23A TRAF2 THOC2 PPAN LMNB1 SURF6 RPL3 PSMA1 NUP214 CSRP1 HMGN1 SRCAP AURKB EIF2S1 SRPRB PSMD2 CFDP1 SAMD1 ISG20L2 SF3B1 C11orf98 GATAD2B EEF1G HCN2 KARS1 PRRC2A SND1 MYO1C SLIRP MFAP1 PCBP2 GKAP1 SECISBP2 MCM3 POLR2E GTF2I RPS8 XRCC6 RMI2 SFSWAP ZNF574 BOD1L1 APRT RPL29 EIF3J TAF15 ACACA SRSF4 THRAP3 CHMP2B ZC3HAV1 SNRPE PFN1 RRBP1 MYBBP1A YWHAQ HNRNPH3 DTWD1 TRIM16 MTA1 HMGB3 SRSF6 PDS5B ATAD2 PDLIM1 PARN CCDC71 GATA3 SF3B3 TLE3 HNRNPA2B1 GLYR1 NMD3 GNL1 VTA1 SBDS SEC16A FARSA DDX17 EEF2 CCT3 TOR1AIP1 MAD1L1 PGD SRP9 MCM7 TIAL1 BCL9L LAD1 METAP2 CORO1B SMC1A LUC7L3 RPS19 GAPDH PRPF6 SUMO1 MYH9 TJP2 RCOR3 PGAM5 DAZAP1 EMD UHRF2 BAZ2A DDX42 LEMD3 AKAP8 PDCD11 POP1 HDGF CAD YWHAZ DNMT1 TCOF1 NXF1 UTP6 SCML2 BTF3 TRA2B APEX1 RBM15 HNRNPA0 EIF3E DDX56 H1-5 POLE4 HSPB8 PSPC1 SQSTM1 RPL7 RPL13A TRIP6 FBL H2BC14 WASHC2C PRSS3 ACLY ENO1 POLR1G RBM39 DDX3X PAK2 AURKAIP1 PSME3 PTMA PPP1R10 NUFIP2 ESF1 TRIP12 RPL12 RPS13 MEPCE CHCHD3 PTBP1 VARS1 EIF4EBP2 DDX5 COPRS HNRNPA1 MGA SEPTIN7 CLIC1 DKC1 SACK1H PQBP1 SNU13 H2BC5 KAT7 COX5B GATAD2A ZFP91 RPS20 ZNF638 FTSJ3 EIF4H H2BC12 ATP5F1B H3C15 RBM4 SAFB2 LARP1 EIF4G1 WRNIP1 SLTM S100A16 EIF3C RPS27A NUP85 OTUD7A CNBP RPL24 NUCLEOLIN SENP3 PLK1 SEC61B RRP15 NOM1 KRT18 NACA RBM33 MACROH2A1 RPL7L1 HINT1 H2AZ2 SF1 EWSR1 YBX3 TAGLN2 PPM1G ODF2 MED1 DBN1 SNRPD3 RIF1 RPS4X ADNP ATXN2L HCFC1 TKT OGFR GTF3C4 ATP5ME LMNB2 NEDD1 SRRM1 YBX2 SART3 HEATR6 HEATR1 FKBP3 RPS16 HP1BP3 TMPO HSPA9 GPKOW RPL7A TRA2A TUBB TP53BP1 PDAP1 CDC73 SUMO2 RPL4 TPR RPS2 YTHDF1 PKP3 HNRNPA3 UBAP2L EIF3H ATRX SMC2 SF3A3 ACIN1 RPL18A SFN BAG2 POLR3D PAICS FAM168B SMARCA4 MKI67 NOLC1 NPM3 PTPMT1 VIM CKAP4 CTNNB1 NELFE HMGN4 PELP1 H1-4 SRSF2 SART1 GPATCH4 RBM27 NOP53 H2AC20 NPM1 LIMA1 LMNA H2BC17 MDC1 ASPSCR1 TXLNG PRKDC SF3A1 FKBP15 CPSF6 MIF MAPK3 RPS5 EMG1 AHCTF1 H2BC13 RSL1D1 RPS17 ARID2 XRN2 RCC1 KRT1 RPL11 H2AX AHNAK MACROH2A2 NCAPD2 NUP153 CCT4 NUSAP1 ORC2 FOXK1 SON RPL17 RBBP7 HMGN3 SEPTIN9 HDAC2 SMARCC1 FUBP1 ZC3H8 BRD2 VPS35 RAN FLNA KDM2A PABPC1 PRPF40A SCAF11 HNRNPC BCLAF1 ZC3H14 WAPL SNRPA MAGED2 MAGOHB LRRFIP1 ZNF598 TARDBP CDYL2 ILF3 TJP3 UPF1 RPL22 RACGAP1 CIRBP CTTN RPL34 RPL18 DR1 PHF6 HSPA8 CCAR1 RPS3 RPL8 RBX1 BRIX1 DYNC1I2 CAND1 H2BC9 SIN3A CDK1 SARNP G6PD REPIN1 EIF5B SRSF1 HNRNPAB CDC37 SRP68 CGGBP1 EEF1E1 PRRC2C FMR1 NKAP RPL15 CDK12 CHD1L ARL6IP4 HMGN2 MRPS14 CCNT2 TRIM33 NCBP3 ACTR6 RPS15A NAALADL2 DNAJB1 U2SURP HSP90AB1 SRRT JUP HECTD1 FAU HNRNPDL YBX1 SMC3 EIF2A MISP CRIP2 ATP6V1A SEC24C STIP1 RPL21 CPSF7 NHERF1 SAFB SNW1 HNRNPR MRPS5 RPS24 PRPF19 SNRPF BAG3 HNRNPF CBLL1 RBMX CTNNA1 EIF2S3B YTHDC1 PKM ILF2 CBX3 C1orf174 PA2G4 EIF4B SNRPD2 SIN3B KPNA2 MYEF2 CUX1 HSPD1 LUC7L2 KHSRP SFPQ SLC25A11 PKP2 NUCKS1 YLPM1 ZC3HC1 ATP5F1A RBBP4 EPPK1 ARG1 SSRP1 HNRNPL CLCN2 NOP56 RPL31 IGHMBP2 PTMS MPHOSPH9 PRP4K LIMD1 ERH PPM1D ACTG1 RPS10 IRF2BP2 HSPB1 MORC2 RPS6 RPL36 DDX39A MAGOH CCDC86 LSM3 PRPF38A NUP107 PCNP FLNB HMGB1 RCC2 EIF3B RBM8A MSH6 HNRNPM RPL32 MYCBP2 RUVBL1 UBE2NL SUB1 DYNC1H1 FANCI RPL10L PRPF31 RALY GTF2E1 TUBA1C SAP130 CNOT3 EIF3I HSPA5 RPL35 TRIR CAPZA2 DDX21 DHX16 RBM22 PRPF3 KRT6B ENSA DPF2 ADAR HSP90AA1 RPL6 HMGA1 CCT7 CHD4 PSIP1 RPS28 USP9X MRE11 PHIP CLTC TRIM28 H1-0 TOP2B MPG CDC5L CHTF8 ZFR ABCF1 RPSA ADRM1 CALML5 SDAD1 RPS9 YWHAG PABPN1 ZC3H4 ZMYM2 OGT SRSF10 TUBB4B DRG1 KMT2A NUMA1 CDYL KDM4D MIDEAS KNOP1 DNMT3A HDLBP H1-2 DHX9 SERBP1 H1-10 TRIM37 GTF2F1 MTHFD1 CDK9 SRSF7 POM121C DIDO1 POGZ MTDH ZCCHC8 ZRANB2 POLR2A FUBP3 CEBPZ RPL27A PPIA RPL19 NOC2L MRPS21 DSG2 APBB1IP H2BC26 PCGF1 MORF4L2 KIF23 NOSIP RACK1 BAZ1A TMOD3 CCDC124 RBM14 ELF1 DSP POLD3 EIF4A1 MRPL53 SPTBN2 EDF1 RRP1 FAM120A SPATS1 COPZ1 ZC3H11A CPT1A HNRNPK CBX5 SUMO3 DNTTIP2 RUVBL2 KHDRBS1 EFTUD2 UBE2C ZC3H15 HNRNPD BUB1 TLK1 H2BC15 RBM28 RPS19BP1 THUMPD1 TMEM181 RPS11 DDX50 IMP3 RPL27 G3BP2 DOCK1 NME2 GOLGA1 BMS1 POLDIP3 RPS23 UBR5 FBP1 ACBD5 TRIM24 JPT1 RAD18 HNRNPU ALDOA NOP16 WBP11 CCT8 TOP1 SRRM2 SMARCE1 NAT10 ZMYND8 SEC24B FXR1 MATR3 FIP1L1 MCM5 RPS3A SNRPN SEPTIN8 SF3B2 CSDE1 GPATCH1

Column: mmc5.xlsx-Sheet_1-Gene_names
Genes (1519): RAD51C NUP50 CCDC6 SRFBP1 NIFK CSDE1 YAF2 ZCCHC10 EIF4A3 GLYR1 TPR MYH10 PES1 CCT4 BRIP1 PRDX1 PPP1R2 RFX5 DHX36 MCM2 DSG2 GFPT1 CUX1 EIF4H H2BC15 MCM3 AP2B1 LRRC59 GATA3 LAGE3 G3BP1 NME2 HEXIM1 RCOR3 RPS26 ARL6IP6 RPS13 CNOT3 GPS1 RPL37 SERF2 CAPRIN1 AFDN TMPO NUDC DTWD1 SUPT6H TCERG1 SCML2 TFIP11 RPL7A INCENP RNF20 KPNA2 LSM3 EPS15 SUMO2 MAP4 PLCG1 PUM2 ALKBH5 NCAPH2 MORC2 HNRNPLL ERCC5 DDX47 SERBP1 BRD2 ARHGEF5 CPSF2 ABCD3 TIPIN CHAMP1 RPL10A NOP9 CTBP2 CTNND1 ARF5 RPL31 ATP5ME GATAD2A THYN1 SF3A3 CHTOP HMGB2 MPHOSPH6 PTBP1 PPIH ACTR1A RPL4 ATIC SF1 H1-3 YTHDF2 GTF3C2 FSAF1 ARFGAP1 LUC7L2 HMGN4 CCT7 PSMB5 SF3A2 HK1 PC BPTF DDRGK1 PA2G4 TJP1 REPIN1 DDX18 PSME1 SART3 HDLBP SCAF11 VASP NSUN5 GEMIN8 EIF6 MYBBP1A ZBTB11 FKBP4 HOXC10 SYTL2 ZNF3 FBL PSMA5 SMARCA5 GAPDH MSH6 ANKRD11 GNB2 STMN1 RPS2 CSNK2B LMNA YLPM1 RPL36AL XAB2 RPL38 H4C1 HIRA WDR70 FRA10AC1 RPS3 SET SF3B3 SLC39A7 NPM3 RBM8A RPS21 CPSF6 SPDEF FMR1 EPPK1 DDX46 MTDH ZNF22 DCD POLD3 UBL5 G3BP2 PSMC1 ANXA2 RNF114 FBXO38 FUBP3 EIF3D MORF4L2 PPP4C SLC25A3 PIMREG SRPK1 HSPA5 KMT2A TIAL1 GTF2E2 RCL1 RPS10 ORC2 RPS16 POLR3B EDF1 PABPC1 SRP9 CCDC124 ELOA ELAC2 TKT C19orf33 CSNK1A1 NAT10 TLE3 U2AF2 KAT7 EXOSC10 RPL13A NELFB UTP25 PPP2R1A ARID3A DRG1 KLF16 RBBP4 ABCF2 CCDC71L TDP1 MRPL1 AFTPH POLR2I ZNF609 MAX SPIN1 PACSIN3 RPS6KB1 DDX54 BUD31 BCL11B TCAF1 RARA CHERP THOC6 ZC3HAV1 H2AZ2 PCLAF ZC3H14 NELFA FTH1 RSL1D1 LEMD2 ATRX PHB2 PPAN ANXA7 UBXN7 NSMCE4A UTP14A DHX38 RFC5 ZKSCAN1 MBD2 ZHX2 DVL3 RCC2 PRPF31 NUP153 PKM NCOA3 DHX15 ILF3 COPA FAM120A SRSF7 NUP160 FTSJ3 LRWD1 PRRC2A NUFIP2 GATAD2B SRRM1 MDC1 EXOSC7 SSR4 EXOSC4 SMC4 AHSA1 SAFB KIF2A LMNB1 LRRFIP1 PFDN4 MFAP1 RBM25 COPB2 DDX24 SSRP1 TDP2 THOC1 RAD54B H3-3A PWP1 DRAP1 RBM4 ACTN4 CIAPIN1 MYL12A AIFM1 DDA1 SMARCB1 RPL34 ELF1 ALDOA DSG1 DNTTIP2 TAF4 EIF2S1 DDX6 CTTN SBSN CDC37 RPS17 GPALPP1 TCEA1 LUC7L3 POF1B VCP C5orf24 CTSD RPSA GTPBP4 GPKOW PPP3CA DYNC1I2 TMCO1 ERH CBX3 SMCHD1 HSPB1 HINT1 SLC25A5 CCT8 MECP2 H2AX SRP68 EIF5B CCDC86 VPS4B DFFA LYZ GMPS KIF4A MAD1L1 CENPC RPL17 BRIX1 UTP18 WASHC4 WDR33 SNRPA1 PMS2 CLUH NHP2 TRA2B PFKM PFN1 PLK1 PRPSAP1 SMC1A TXN RPUSD2 EIF3B PPP1R10 RBMXL1 WDR43 RPS25 PPP1R9B DDX55 SUZ12 PSMB7 DDX21 C11orf98 RUVBL2 PRPF3 SMARCC1 MEN1 SLC25A6 PCNP PDCD5 PARP1 NEMF RRP12 YWHAQ GRSF1 HEATR1 DDX39A USP5 RPS18 MIS18BP1 WDHD1 EIF4A1 ZNF574 EMG1 NACA NSA2 CAND1 FARSA NCOR2 USP10 RPS9 DNAJC9 CCT5 NAP1L4 TRIM25 EP400 MPHOSPH8 NMD3 PDLIM7 WDR18 RBIS AKAP1 SEC16A RRP1B MED18 MLF2 DDB2 H1-10 SARNP YBX1 JAGN1 RPN1 STOML2 DMAP1 ASF1A PRKDC RRS1 TRPS1 H2AC6 TFAP2A IRF2BPL SSB ZNF768 RPS20 ESD RBMX SRI RPL27 NRDE2 CROCC CDK12 MPG CORO1B OGT NSD2 PPID RPL36 KTN1 PNISR PHF6 PRMT1 RBBP5 ZNF212 UBA2 CSK PHF2 BOD1L1 PPIE AP2A1 ARGLU1 KIN BRD8 DCAF5 PHB1 ZFHX3 UBTF C8orf33 NSD1 SLC25A10 EMC8 HEATR6 PUF60 PHF3 ZNF512 S100A9 CHMP2B NGDN RRM2 DDX41 ENY2 HELLS RBM39 CTDSPL2 POLE4 NOLC1 MAGOH PKP2 AP3B1 SNRPD1 SREK1IP1 BCL9L EEF1G RSF1 NOP14 NPM1 TOE1 U2SURP ANKRD17 NAA10 WDR75 RIF1 EDC4 MIDEAS ATF7IP RPA1 SUB1 TOP1 POLR2A TOP2B PDCD4 NCOA6 PBRM1 PSMB1 XPO1 NUCLEOLIN RPL18A FABP5 MED12 HNRNPF DCAF13 RRBP1 GPATCH2 KHDRBS1 EIF1AD NOL7 KRI1 RBM3 RPL15 SFPQ KRT18 NACC1 CHURC1 AURKB U2AF1 ESF1 SF3B6 CDCA2 EEF1D SNRPB2 FLNA PHPT1 C1orf174 ZMYM3 EIF3F SUMO3 RBM15 PDLIM1 SART1 RYR3 CNBP MAGOHB CTBP1 AFF4 ZC3H15 RBM14 POP4 GPATCH8 DYNC1LI1 LARP1 RPRD2 ARID2 NOC3L CPSF7 SPAG7 NUSAP1 H1-2 TRIR BAHD1 SRSF11 FOXA1 RPL37A GZF1 COPB1 NUP155 EXOSC6 CDH1 SETD1A XRCC5 TGM3 BLMH YBX3 EBNA1BP2 SMC3 SRP19 EED NCAPH H2BC17 DCXR SKP1 ENO1 NOP58 ACTR2 BZW1 PRRC2C SNRNP200 DAZAP1 MSL1 SLC26A4 H3C1 NUP107 RPL7 KMT5B MRPS17 USP7 DAXX WAC PPIG EIF2AK2 BYSL VARS1 CTNNBL1 NAB2 APEX1 MSH2 CENPV TRMT6 TRRAP WDR36 NCOA5 NRF1 CWC15 TALDO1 IQGAP1 ZFPM1 HDGF KIAA1143 DNAJA1 DPF2 ARPC2 NUFIP1 STEEP1 S100A11 ORC1 SMARCE1 SNIP1 NUP93 DNMT3B UNC45A ZC3HC1 BRD4 SUPT16H ZMYND8 RAD18 TGM1 PRDX2 DSP RAD21 CLNS1A XRCC1 TUBG1 CTNNB1 TUBA1B HNRNPM RANGAP1 VPS72 CRNKL1 SF3B4 TMA16 FASN MBD4 THRAP3 CDK2 MTA2 TUFM COPZ1 HDGFL2 TOP2A HSPD1 PSIP1 RPL13 VRK1 YY1 TOX4 CGAS TAF12 ZNF581 DNMT3A PFDN2 AKAP8 PELP1 HNRNPA0 CDKN1B TPI1 IK ELAVL1 PHF23 WDR5 SLTM PPIB MCM7 ARG1 PRSS3 NOM1 RPS3A PRPF38B CBX5 SRSF6 WASHC2C NUF2 PTMA TASOR2 HNRNPAB TSPYL5 HNRNPH1 LYAR PLRG1 HNRNPK C9orf78 HNRNPU MYEF2 THOC5 SAE1 SEC61A1 DR1 ANLN RAD23B COIL YWHAZ YTHDC1 YBX2 POP1 SYNCRIP HMGA1 RBM26 DBI CACYBP MCM5 SUGP1 RECQL EIF4B DNAJB6 SNRPD2 MAT2A RBM15B HPS5 SND1 PPHLN1 RPL8 DNAJB12 PSMC4 VGF CHD1L MLX AP2M1 HSPA6 FANCD2 ARK2N RNF40 MCM6 ESYT2 DDX31 YWHAE GTF3C1 COPE DDX27 RO60 CALML5 CRIP2 PGAM5 STAG2 ANXA11 DDOST AHCY WBP11 POLR1G DENR ZNF384 ZNF217 CHD1 CASZ1 ANP32A ACIN1 UGDH HP1BP3 RPL18 SHTN1 RPL21 CDC73 NSMCE1 PPL MOGS TMEM205 LRPPRC FXR2 DDX1 PSMA2 EIF2A ADRM1 GNL3 CLP1 SNRPE NBN RPL9 POLR2B ARFGAP2 POLR1C IMMT ARCN1 KDM8 NFKBIL1 CKAP2 HNRNPL MKI67 RAD50 RBM34 POLR1E EIF3G MBD1 CDK11B ERF S100A16 TOR1AIP1 COX7C PUS7 NOPCHAP1 VBP1 RALY CAD SVIL SRRT CCNK PTMS TRIP6 CHD8 AP1G1 AIP CSTF3 STAG1 PPM1G LYPLA1 SUGP2 CXXC1 POLR1A RBM19 SNRPB CNOT2 SNW1 ZNF787 RPL24 HMG20A EIF2S2 NKAP DHX37 TRIP12 MEPCE EIF4G2 PHF14 IMP4 PLEC JADE2 RBM10 MED6 AARS1 NCOR1 SCAF4 WBP4 RANBP2 CDK9 SAP30BP ZNF326 STAU1 NAA50 INTS14 SUGT1 RBM12 HARS1 TCP1 GTF3A PPP4R3A FLNB ARID1A CASP14 CENPB EXOSC5 SRSF3 SS18 KNOP1 PABPC4 ACACA LYSMD1 YWHAG ALDH18A1 KIF23 RPL19 COL1A2 SCAF1 BCAS2 USP3 ACTL6A PSMD7 FXR1 FANCI RPS8 SRSF1 RPS15A GSPT1 ELOB FKBP5 KIFC1 PFKP LEO1 PSMD2 FIP1L1 LMNB2 CHAF1B ASNS JMJD1C HMGN3 ZNF629 RPL22 AHCTF1 RP9 RPL11 SAMD1 RPS6 LUC7L TP53BP1 CFAP20 H1-0 FBLL1 UBE2L3 NUP214 PPP1CA C19orf53 SPTBN1 TPM4 SOX13 GPATCH4 CDK1 LCOR PITX1 PSMC5 TSLIG2 PSMD6 DNTTIP1 WIZ PDS5B EXOSC8 RPS15 SETMAR SYMPK EXOSC9 CPSF1 EEF2 DCC CBX1 HASPIN RPS14 RPS6KA4 STARD10 CBX8 RBM12B SEMG1 PHC3 SDAD1 RPL23A SETDB1 RBM6 SSBP1 XPC BABAM1 TEX264 RPS19 HNRNPA3 ACP1 UHRF1 CSTF2 TUBB ZC3H13 MGMT GIPC1 NOC2L ELOC UTP6 DIDO1 CCDC59 RPP25L ACTB DNAAF5 PCYT1A RRP15 PDIA4 PRPF40A JUP LARP7 CLTC KHSRP RTKN ZC3H11A SLIRP SMU1 CPNE3 RPL26 TCOF1 TERF2 SRP54 ZNF687 PHF10 HMGXB4 NUMA1 TAF10 EWSR1 CORO1C MTA1 CHMP1B S100A8 HSPA9 NSUN2 NIPBL RNPS1 VTI1B HLTF HCFC1 SMTN H1-4 ABCF1 CCDC47 TARDBP PKP3 LEMD3 PHIP PSMB6 WDR82 SIN3A BAG3 ATXN2L WDR3 KHDC4 TIMELESS RBM28 PGK1 CCDC137 INF2 HADHA NOB1 PYM1 DNAJB1 ARL6IP4 ARPC1B SF3A1 NUCKS1 SMARCC2 GTF2F1 SENP3 SNRPD3 TNPO1 KIF20A EIF4G1 OGFOD1 C1orf35 IARS1 TRMT1 PSMD3 SF3B1 RPL5 MRPL38 HNRNPD IRS1 TIA1 UBR5 PPIA NOP16 RTCB DHX16 DSC1 TPT1 BAG2 NKRF FEN1 DNAJC2 MGP PDAP1 PSPC1 RPS11 NSMCE3 RPL35 GNPDA1 ZFR RPL12 CIZ1 YWHAH UBE2V1 RFC4 RIOX1 NXF1 EMC2 HSPA4 RRP9 ANP32E PSMG1 SMC6 HNRNPR UBE2N NUP205 AHNAK KDM1A TOMM20 RPS7 CNOT12 PDCD11 RPL32 TSR1 SMARCA4 ANXA6 RTRAF SNRPA DHX9 PRKACB HACD3 SPATS2 GINS1 UFD1 DARS1 EPRS1 NAMPT FAM133B NCBP1 HSPA8 RBBP6 TAF15 GPD2 HDAC1 DDX3X LIG3 RSBN1L TJP3 CDC42 CCT3 EIF4E2 SLC4A1AP PCBP1 LSM14A RPS27 C12orf43 TRNT1 PTGES3 PDS5A GNL2 PAICS STIP1 NELFE CHCHD3 SREK1 RBM22 EIF4E CPSF3 HSPA1A H2AC21 GIGYF2 ISG20L2 CDCA5 PSMD9 BAZ2A CYFIP1 EIF3E PATZ1 CDC5L SYNE2 LIMA1 RPLP0 ILF2 KPNB1 EIF3L RUVBL1 ZNF280C RSBN1 CLIC1 TBCB PRIM1 HSPB8 EIF3H IRF2BP1 KARS1 PDCD6IP UPF1 SUPT5H ZC3H8 SBDS RCOR1 RANBP1 BAZ1A CAT HMGB1 KRT6B NCBP2 DDX10 MSH3 ADAR MATR3 RB1 RBM27 CCDC71 MYOF UIMC1 SEC22B ACTR3 NOP10 COG4 PSMA1 GCN1 CHD3 NOSIP PARN TRIM41 RPL6 ECM1 ASH2L EHMT1 RAN GGCT LDHA SUMO1 SRBD1 TEX10 SQSTM1 LARP4 MOB1B RAI1 NCAPD2 DYNC1H1 CTNNA1 CCAR2 KIF5B PRP4K PNN ZC3H18 MYL6 SPTBN2 CMSS1 CREB1 HSP90AB1 COPG1 XIRP1 H1-5 MBD3 PCBP2 NSD3 CEBPZ MORF4L1 RPS5 UTP3 XRN2 PSMA4 TRIM56 KMT5C DPY30 SEC31A AGO2 RFC1 YWHAB CCNA2 DKC1 ARPC5 CLK3 TPM3 ADNP UBAP2L WRNIP1 EZR CCT6A MCMBP DDX5 RPL35A NOP2 SRCAP PRPF4 RPL22L1 TMOD3 RPL28 RPL3 FKBP1A ZNF28 RPL10 EZH2 SRRM2 ZMYM2 SNRNP70 BCAP31 TAGLN2 POLR2E UBA52 PRCC SLC25A1 CFL1 BAZ1B CSE1L KDM2A VCL SCRIB NHERF1 NUP58 GTF2I RPS24 DHX30 RFC2 BCLAF1 TRIM33 MTHFD1 CREBBP RRP1 PCNA HMGB3 PDZD11 THOC2 XPOT FOXK1 TCEAL4 DDX17 ADD1 CLASRP USP39 DDX42 DBN1 SFXN1 SPATS2L FAM32A BMI1 CHD4 SAP18 ZNF598 KMT2B CNOT1 CCT2 CSTA TWF1 QRICH1 CHAF1A ZMYM4 CTCF HSP90B1 DDX56 HMGN1 ACLY SCAF8 MAPRE1 TUBB4B RBMX2 PGD PRKRIP1 TLK2 SNRPF KIF22 CGGBP1 EIF1AX TRIM28 EFTUD2 SAFB2 RPRD1B PABPN1 HSP90AA1 MACROH2A1 DHCR7 ALYREF BUD13 FLYWCH2 PTBP3 PSMB4 H2BC14 DEK THOC7 PCNT GTF2F2 RPL30 CDC20 SRPK2 CCNT1 CDK13 PRPF6 RNF169 STUB1 FARSB SEC13 HACD2 SRSF10 RARS1 KBTBD6 RPS12 RPS27A CACTIN PSMD8 RFC3 SMNDC1 RPL27A CCAR1 PURA EIF3C EIF2S3 RCC1 ATAD2 EEF1E1 LARS1 TIMM50 DIS3 BOP1 HNRNPC RABGAP1L RBM17 CARM1 ZNF7 RPL23 SMC2 SNU13 MCM4 TTF1 MOV10 SRSF9 RACK1 MLLT1 HNRNPUL1 SF3B2 PIAS1 WDR77 ZNF593 MED1 HMGN2 SRSF4 DNAJC8 RPS4X XRCC6 HNRNPA1 HNRNPDL NONO EEF1A1 PSMC6 PRPF8 DNMT1 TRIM24 SRP14 GPI BRPF3 USP36 G6PD CFDP1 MRE11 CGN DDB1 NOP56 TRMT112 ZNF800 NUP210 RPS23 AP1S1 TSEN34 ARPC3 SPTY2D1 ZC3H4 ZNRD2 ZNF354A CKAP4 PAF1 RAVER1 CIRBP DDX20 HNRNPH3 MYH9 ZNF638 UBR7 CHMP4B CLTA PCIF1 EIF3M CUL1 SON DDX23 MRTO4 BUB3 ZCCHC8 GTF2E1 SRSF2 RPF1 SMARCA2 UQCRQ LSM12 PSMA6 ZNF280D MTA3 MYO5A RSRC1 RREB1 CHD2 RTF2 WDR1 SPTAN1 HNRNPUL2 CHLSN GOLGA2 RACGAP1 FUBP1 ZNF24 ZNF512B PSME3IP1 HDGFL3 BMS1 EIF5 CCK TPX2 KDM3B TBK1 MAP7D3 SNRPC NCAPG2 TAF7 XPO5 PHGDH POGZ RPL14 STMN2 CDYL RING1 HNRNPA2B1 EHMT2 RPL29 PQBP1 ZNF48 LAD1 NUP98 THUMPD1 PRPF19 CMAS TLN1 RPS28 ASPSCR1 MACROH2A2 TCF20 ZNF281 ZNF316 LRRC47 RNH1 EIF3A LSM8 HDAC2 TFAP2C
